Source: Rummagene, which extracts columns of genes from supplementary tables. Genes are given as human symbols even where the study used another organism, and not in the table's order.

Genes (6): RPH3AL, MRC1, JHY, CLSTN2, QSOX2, CTNND2
Column: ALZ-21-e70398.nxml-TABLE_3-Unnamed_6

Genes (18): JHY, RNF144A, CCDC170, NKAIN3, CRTAP, IGSF9, CLEC2A, CBX7, PTPRD, ITCH, TBL1XR1, ROBO1, MTUS1, FHIT, ELAVL4, SWT1, PDE4D, LRBA
Column: ALZ-21-e70398-s001.xlsx-Table_S7-Unnamed_6

Genes (13): LRRC37A2, SLC8A1, LRFN5, NTM, TBXAS1, RGS6, MEIS2, TOX3, CYP4Z1, RILPL1, PLXNA2, WASF2, ADGRV1
Column: ALZ-21-e70398-s001.xlsx-Table_S8-Unnamed_5

Genes (54): CLU, CASS4, MME, ATP8B4, HBEGF, RASGEF1C, CR1, ADAMTS4, BLNK, SPPL2A, TSPOAP1, RBCK1, CD33, PLEKHA1, DOC2A, ICA1, ABCA7, CCDC6, CD2AP, LILRA5, CTSB, TNIP1, SPRED2, PRKD3, TSPAN14, INPP5D, PILRA, MYO15A, NFIC, UMAD1, FERMT2, NDUFAF6, RHOH, ANKH, SLC24A4, MEIOSIN, ABCA1, SIGLEC11, BCKDK, HAVCR2, SLC2A4RG, IL34, SORL1, APH1B, TPCN1, SNX1, IDUA, APOE, TMEM106B, SHARPIN, PTK2B, CTSH, KLF16, SPI1
Column: ALZ-21-e70398-s001.xlsx-Table_S12-Unnamed_9

Paper: PMC12264832
